Paper: PMC10799532
Gene lists read by software from the paper's tables and supplementary files (Rummagene). Names were converted to human gene symbols, whatever the organism studied; row order is not kept.

Column: 12866_2023_Article_3169.nxml-Table_8-Total_isolates_25
Genes (13): PSMD1, RPS13, RPS15, RPS16, RPS17, RPS18, RPS19, RPS20, RPS21, RPS23, RPS24, RPS25, RPS5
